Source: Rummagene, which extracts columns of genes from supplementary tables. Genes are given as human symbols even where the study used another organism, and not in the table's order.

Genes (5): HRH2, HDC, HRH1, HRH4, HRH3
Column: 13058_2024_1871_MOESM7_ESM.docx-0-HISTAMINE

Genes (13): PLXNA1, SEMA3D, SEMA3G, PLXNA4, SEMA4D, NRP2, SEMA3C, SEMA3B, PLXNA3, NRP1, SEMA3F, PLXND1, SEMA3A
Column: 13058_2024_1871_MOESM7_ESM.docx-0-NEUROPILIN

Genes (13): SYT1, STXBP2, SNAP25, VAMP1, STX2, CPLX1, STX3, SNAP23, VAMP2, STX6, STXBP1, STX1B, STX1A
Column: 13058_2024_1871_MOESM7_ESM.docx-0-SNARE_Complex

Genes (5): ADORA1, APP, NGFR, GRID1, CNTFR
Column: 13058_2024_1871_MOESM7_ESM.docx-0-INDEPENDENT_GENES

Genes (27): PLXNA1, NTN1, PLXNA2, HRH3, APP, CNTFR, ACTB, MME, CPLX1, FN1, KRT19, PLXNA3, DCC, HRH1, PLXNA4, NGFR, HDC, CDH1, NEO1, KRT14, NRP1, HRH2, ADORA1, GRID1, PLXND1, HRH4, NRP2
Column: 13058_2024_1871_MOESM7_ESM.docx-1-Gene

Genes (25): SEMA3C, STXBP2, SNAI1, SYT1, SNAI2, STX1A, VAMP1, SLC17A7, VAMP2, STX1B, UNC5A, SEMA4D, SNAP25, SEMA3A, SMAD2, STX3, SEMA3G, STX6, SNAP23, SEMA3B, STX2, STXBP1, VIM, SEMA3D, TWIST1
Column: 13058_2024_1871_MOESM7_ESM.docx-1-Gene_1

Genes (20): PGR, FKBP4, MUC1, RAB17, SEMA3B, GJA1, OVOL2, TSPAN13, CD44, PLXNB1, PTPN6, KRT19, RAB31, FRK, AMFR, UGDH, RET, LAMC2, PKP3, MAPK13
Column: 13058_2024_1871_MOESM7_ESM.docx-3-GENE

Paper: PMC11320849
